Paper: PMC8789671
Gene lists read by software from the paper's tables and supplementary files (Rummagene). Names were converted to human gene symbols, whatever the organism studied; row order is not kept.

Column: fimmu-12-788976.nxml--Enzyme
Caption: of substrate specificity, namely gelatinases, collagenases, stromelysins, matrilysin, metalloelastase and the membrane-type metalloproteinases ( **Table 2**)  Matrix metalloproteinases, substrates and their activating capacityGelatinasesMMP-2MMP-9CollagenasesMMP-1MMP-8MMP-13StromelysinsMMP-3MMP-10MMP-11Membrane-type (MT) MMPsMMP-14MMP-15MMP-16MMP-17Other MMPsMMP-7MMP-12
Genes (12): MMP8, MMP10, MMP9, MMP16, MMP3, MMP13, MMP12, MMP2, MMP17, MMP14, MMP15, MMP7
